Source: Rummagene, which extracts columns of genes from supplementary tables. Genes are given as human symbols even where the study used another organism, and not in the table's order.

Genes (10): KRT7, KRT3, KRT16, KRT5, KRT10, KRT15, KRT4, KRT9, KRT14, KRT1
Column: datasheet1.docx-9-No
Caption: Click here for additional data file

Paper: PMC8102030
